Paper: PMC13753676
Source: Rummagene, which extracts columns of genes from supplementary tables. Genes are given as human symbols even where the study used another organism, and not in the table's order.

Column: v1.xml-TABLE_2-Gene_names
Genes (30): ACTB ALB CALML5 CASP14 CSTA CTSD DCD DSC1 DSG1 DSP EEF1A1 FABP5 FLG2 H2AZ1 HRNR JUP KPLCE LYZ PIP PRDX2 S100A7 S100A8 S100A9 SBSN SERPINB3 TADA2B TGM1 TGM3 UBC VIM

Column: v1.xml-TABLE_3-Gene_names
Genes (53): ACTB AHNAK AHSG ALB ALYREF ATP5F1B CALML5 CASP14 CAT CSTA CTSD DCD DSC1 DSG1 DSP EEF1A1 EWSR1 FABP5 FLG2 FUS GAPDH H2AZ1 H4C1 HNRNPA1 HNRNPAB HNRNPD HNRNPU HRNR JUP KPLCE LMNA LYZ NUCLEOLIN PIP RBMX ROR2 RPL19 RPL23A RPL29 RPL35 S100A7 S100A8 S100A9 SBSN SERPINB12 SERPINB3 SPRR2E TADA2B TGM3 TUBA1C UBC VIM YBX1
